Paper: PMC3352554
Source: Rummagene, which extracts columns of genes from supplementary tables. Genes are given as human symbols even where the study used another organism, and not in the table's order.

Column: eva0004-0292.nxml--Gene
Caption: large suite of apparent cases over the past 10 years (Andrés et al. 2009; **Table 1**)  Examples of loci showing evidence for allele maintenance by long-term balancing selection and/or antagonistic pleiotropy, with alleles that affect medically relevant human phenotypes. HLA-locus genes other than HLA-G and C4B are not included (see Solberg et al. 2008 for these data). Disease risk alleles and alleles under balancing selection need not coincide. Andrés et al. (2009) list results from a genome-wide analysis of balancing selectionACEADRB2APOEAPOL1AVPR1BBSG, CD55, CD151, SLC14A1CAPN10CCR5CPB2FMO3FSHBG6PDHBBhCHHLA-GInterleukin genesIL10KIR locus genesLMBR1MEFVOAZ3Olfactory ReceptorsPDYNPKDREJPCDH genesPTCSDHATLR genes CD14, othersTP53 pathway genesZANCases involving null allelesABO blood groupC4BFUT2GJB2LILRA3
Genes (25): ACE, PDYN, CAPN10, LMBR1, APOE, G6PD, SDHA, LILRA3, MEFV, AVPR1B, ZAN, FUT2, FSHB, IL10, APOL1, OAZ3, PKDREJ, GJB2, C4B, HBB, HLA-G, FMO3, CPB2, ADRB2, CCR5
